Paper: PMC9351475
Source: Rummagene, which extracts columns of genes from supplementary tables. Genes are given as human symbols even where the study used another organism, and not in the table's order.

Column: ldac012.nxml--Small_interfering_RNA_target_gene
Caption: Twenty studies met the inclusion criteria, data were extracted and collected in **Table 1**  Studies includedHIF-1αSp1COX-2HMGB1TSCyr61PRMT5Mcl-1RRM2STAT3PDK-1Nrf2EGR3CCL11E2F2SphK1MDA5RANKLhBAFF
Genes (12): CCL11 E2F2 EGR3 HMGB1 IFIH1 MCL1 PRMT5 PTGS2 RRM2 SETD2 STAT3 TNFSF11
